Paper: PMC8124564
Gene lists read by software from the paper's tables and supplementary files (Rummagene). Names were converted to human gene symbols, whatever the organism studied; row order is not kept.

Column: ijms-22-04677.nxml--Human_Gene
Caption: in their functions with significantly lower expression in murine keratinocytes than in human cells (**Table 1**)  Comparison of human and murine NLR functionsCIITANOD2NLRP1NLRP3NLRP10
Genes (5): CIITA, NLRP1, NLRP10, NLRP3, NOD2
